Paper: PMC5788671
Source: Rummagene, which extracts columns of genes from supplementary tables. Genes are given as human symbols even where the study used another organism, and not in the table's order.

Column: oncotarget-09-2705-s003.xlsx-Primary_tumor-基因
Caption: DNA extracted from CSFTCs and the matched primary breast tumors. For case NM01 and NM0**4**
Genes (41): WNK1, PPP3CA, GP5, FAM120A, NRXN3, TIPE3, HECTD3, CPS1, ARHGEF10, TP53, PADI4, LRTM3, IL17RA, MUC5B, FOXN3, NSMF, INPP4B, PP2D1, HGS, CHD8, ERP27, CD55, PAQR4, MNT, YY1AP1, ABHD12, ZFHX4, ADGRV1, SPATA13, CPD, LZTR1, UGT1A6, PATL2, TG, TPTE, GSAP, USP35, CD22, ADGRG4, FAM110C, KLHL4

Column: oncotarget-09-2705-s003.xlsx-CSFTCs-Gene
Caption: DNA extracted from CSFTCs and the matched primary breast tumors. For case NM01 and NM0**4**
Genes (31): HIP1, KMT2D, CDK6, NUTM2A, NOTCH2, DDB2, AFDN, EIF4A2, KIF1B, EPHB6, DDX6, PTPRD, SETD2, NACA, JAK1, PMS2, TP53, SS18, KMT2C, VTI1A, AFF3, ARID2, ARID1B, CLTCL1, DDX10, TET2, NSD1, DICER1, ALDH2, PCSK7, BCL3

Column: oncotarget-09-2705-s002.xlsx-工作表1-Location
Caption: primary tumor and CSFTCs and ongoing clonal evolution during disease progression (Figures 1C, 4A; **Supplementary Tables 3**)
Genes (63): BLM, NUTM2A, TET2, WDR36, NOTCH2, STIL, AFF3, GOLGA5, BRCA2, TAL2, GATA3, NUTM2B, KMT2C, WRN, NBN, TRIM33, PRDM1, ZNF331, HSP90AA1, CLTCL1, CBLB, KIT, MAP3K1, PBX1, EML4, TRIP11, XPC, KNL1, KLK2, KIAA1549, ARID2, ATR, PMS2, ZNF276, MTUS2, PDE4DIP, TCF7L2, ARID4A, NUTM1, KDM5A, VTI1A, PAFAH1B2, EPS15, AMER1, KIF1B, TP53, ERCC4, FIP1L1, USP6, TYK2, CNTRL, NIN, AFDN, KAT6A, NOTCH4, EZH2, ARID1B, FNBP1, AFF1, TFRC, ZRSR2, HMGA2, ROS1
